Gene lists read by software from the paper's tables and supplementary files (Rummagene). Names were converted to human gene symbols, whatever the organism studied; row order is not kept.

Genes (6): MYLK, DCAF7, KLK3, KLK2, LTF, TGM4
Column: 1752-0509-2-106.nxml--Gene_name
Caption: indicate that exactly the top seven most discriminative genes described in Table 1 (MYLK, KLK**2**)  The seven "hub" genesMYLKKLK2KLK3HAN11LTFCSRPP1TGM4

Paper: PMC2628381
